Paper: PMC12049829
Gene lists read by software from the paper's tables and supplementary files (Rummagene). Names were converted to human gene symbols, whatever the organism studied; row order is not kept.

Column: mmc2.xlsx-Table_S14-Unnamed_11
Genes (20): THOP1, FAM13A, BUD13, KY, LOC101059915, CACNA2D2, PTPN23, HIP1R, B2M, BRD4, ITPRIP, TENM3, HCN4, FERMT3, MAFA, FGD5, PTCRA, EEF1D, CENPK, LGR6

Column: mmc2.xlsx-Table_S14-Unnamed_15
Genes (19): MAFA, FGD5, CACNA2D2, KY, TENM3, THOP1, B2M, HCN4, BUD13, HIP1R, FERMT3, EEF1D, BRD4, PTPN23, LGR6, PTCRA, FAM13A, ITPRIP, CENPK
